Paper: PMC10808115
Gene lists read by software from the paper's tables and supplementary files (Rummagene). Names were converted to human gene symbols, whatever the organism studied; row order is not kept.

Column: 41598_2024_52616_MOESM1_ESM.pdf-1-Unnamed_1
Genes (16): CD300LF CEBPB CNGA3 E2F1 EGFR EIF2AK3 ERN1 FN1 IL2 IL4 MYC NFE2L2 NPC1 NUPR1 TGFB1 XBP1
